Paper: PMC13579796
Gene lists read by software from the paper's tables and supplementary files (Rummagene). Names were converted to human gene symbols, whatever the organism studied; row order is not kept.

Column: v1.xml-Table_2-Hub_gene
Genes (10): ABCF2, ACBD3, CAPN15, CNBP, DDX23, KGD4, MAP2K3, MYL1, SEC31A, TLN1
